Paper: PMC10244512
Gene lists read by software from the paper's tables and supplementary files (Rummagene). Names were converted to human gene symbols, whatever the organism studied; row order is not kept.

Column: Table_1.docx-2-Gene
Caption: was extracted from FFPE tumor tissues among 694 women enrolled in the WCHS ( **Table S1**)  Click here for additional data file
Genes (29): ACVR1B, ARMH4, CLXN, COPZ2, D2HGDH, EN1, EPB41L5, ERGIC1, FOXA1, GABRP, GMPPA, HAL, HOXB2, HOXB3, HOXB4, HOXB5, IQCC, ITGA4, MIPOL1, P4HA1, PSMA3, QRFPR, RNF141, SCUBE2, SGO2, SLC39A11, TMEM41B, ZIC2, ZIC5

Column: Table_1.docx-3-Gene
Caption: was extracted from FFPE tumor tissues among 694 women enrolled in the WCHS ( **Table S1**)  Click here for additional data file
Genes (25): ACVR1B, ARMH4, CLXN, COPZ2, EN1, EPB41L5, FOXA1, GMPPA, HAL, HOXB2, HOXB3, HOXB4, HOXB5, IQCC, ITGA4, MIPOL1, P4HA1, PSMA3, RNF141, SCUBE2, SGO2, SLC39A11, TMEM41B, ZIC2, ZIC5

Column: fonc-13-1167815.pdf-2-Gene_b
Genes (8): FOXA1, HOXB2, HOXB3, RNF141, SCUBE2, SLC39A11, TMEM41B, ZIC5
